Paper: PMC12841009
Source: Rummagene, which extracts columns of genes from supplementary tables. Genes are given as human symbols even where the study used another organism, and not in the table's order.

Column: genes-17-00003.nxml-Table_2-Gene
Genes (21): DMD SLC26A4 CYP21A2 SLC26A2 PKHD1 USH2A ACADM PLOD1 CFTR DHCR7 SERPINA1 ATP7B IDUA BTD ALPL ABCA4 GJB2 SMN1 PAH GALT ACADS

Column: genes-17-00003.nxml-Table_3-Gene
Genes (8): ATP7B SERPINA1 CYP21A2 CFTR DHCR7 ABCA4 SMN1 GJB2
